Paper: PMC10570335 (part 2 of 2)
Gene lists read by software from the paper's tables and supplementary files (Rummagene). Names were converted to human gene symbols, whatever the organism studied; row order is not kept.

Column: 41467_2023_41153_MOESM3_ESM.xlsx-Supplementary_figure_6-Unnamed_66
Caption: Source Data
Genes (1280): WASHC3 MEOX2 DCUN1D5 CHORDC1 KCNH5 NOC3L CCSER1 PRR16 NRP1 C1orf115 DCN SPIDR GPD2 PRDM6 PPP3CA SLC4A7 DSC1 SMIM31 NT5DC1 RRP15 FAF1 GALNT7 FER TLE4 LGR4 NUP35 TM9SF2 ARPP21 KLHL28 AMMECR1 PIK3CA SPOPL LYN TEX13C CEP85L DAPP1 DTD1 GLRX3 OBI1 ATF2 AKT3 NOAZFP NR1D2 SCN1A IL1RAPL2 ATP7A TMEM68 PTPRK HTR1E PSIP1 GABRG2 ZDHHC21 SUCO MYO16 COX7C IDO2 MKKS ABCA12 EDAR COMMD10 CALM2 THRB GPR174 FMNL2 ITGB8 SMC3 ANK2 IKZF1 GRIA3 ATF6 PPFIBP1 CMSS1 ARHGEF4 HAS2 MTX2 UPRT WDR7 PTPRR FBXL4 GLIS3 STAM EPS8 STXBP5 PDE7A ZNF215 ZDHHC20 LPAR3 LEPROTL1 TBCK MGAT4C BEND6 MRPS30 CFAP299 XK ELP3 FRY RASAL2 STXBP6 KLHL2 TUSC3 TAFA4 PTPN13 MFSD1 RBL2 CDC42SE2 PCDH15 ZNF704 LAMA2 IL2 LDAH RASGEF1B MUC19 ACP1 ARID5B TET2 DCBLD2 EPHA6 USH2A ACYP1 RNF103 CLIP2 BCKDHB IFI44L MOSPD2 MCTP1 NR3C2 SREK1IP1 CDH13 SOX3 VIT POLR1F FAT4 CSNK2A2IP HNF4G DCUN1D3 TMEM64 KCNT2 NOVA1 PRKG1 HIKESHI GULP1 BICD1 HIVEP1 SESTD1 SIAH1 SPECC1 DMRT1 PCLO GTF3C3 GRM7 CHD7 CLEC14A ITPR1 HSD17B12 CD2AP BNC2 MBD2 TMTC3 USP15 SLC4A10 ARHGAP6 STK3 PTPN2 TANK CALCRL RPS4X NIPBL HCN1 ETNK1 CHD9 EPHA7 NLGN1 FBXL13 MAGI2 NDUFAF2 FNDC3B RPL24 ANO3 GHR RSRC1 NCOA2 SLC35A1 SMARCA2 EPB41L2 FMR1 PHEX MTMR2 GPC6 GAS2L3 PIK3C3 ORC3 C11orf65 GCFC2 SCAF4 UBE2J1 HDAC9 CTNNA2 DCC GAS2 MSANTD2 TCIM IQUB ST3GAL6 ARID2 ATP2B1 SLC8A1 PIP4K2A MCM9 WDFY3 KANSL1L LHCGR MDGA2 BARD1 TRMT10C BCL2L14 RAB27B PAM FIP1L1 KRTAP11-1 ANXA1 APBB2 SFSWAP ARL4A CPED1 TENM1 SGMS2 FAM174A BOD1 MANBA DMXL1 DOCK9 THAP12 CUL4B LYSMD3 ATXN7L3B SLC35F1 MAN2A1 GPM6B HLX HOMER2 ANK3 TMEM232 RAB3GAP2 CERS6 WDR1 GAP43 RAB11FIP2 KYNU YTHDC2 ATG5 FECH SLC9B2 PGR MRPL15 ADGRB3 CYSLTR1 GREB1L CALD1 AKAP6 HEATR5B RUNDC3B VEZT NKAIN2 ELOVL6 ARHGAP24 INTS6L FBXO11 ZHX1-C8orf76 SLX4IP NBEA RAPGEF5 IMMP1L ATP10A PJA2 AKR1B1 TOX LINGO2 MEGF9 CNTN1 HNMT CCDC68 DCDC1 SERPINI1 AK3 NAV2 PPIC RIPK2 PEAK1 NRXN1 IFITM1 CD99 HSD17B4 SPATA1 ZRSR2 PPP4R3C PRRC1 ATG10 MARK1 ROCK2 STAT4 SOS1 KIAA1210 RHOXF1 NXPH1 CACNA2D1 TRIO COL9A1 ITGAV SHOC2 BTC FILIP1L KDR UGGT2 VPS37A B3GAT2 SUB1 GOT2 WWTR1 ST6GALNAC3 BCL2 SPOCK3 USP9X FAM9B TNFRSF11A PDZD2 RPS12 MICU3 WWP1 RFC3 COL8A1 FAM76B BMP2K SYNDIG1 DDIT4L LINS1 TBC1D4 ARB2A PI15 ZNF622 FBN2 AIG1 MYOZ2 SLC28A3 NSUN3 TMEM200A A1CF PDZRN4 UTRN TNFSF15 RASA2 BTBD8 TRIM32 MACC1 ENKUR LTN1 ACTR3 CTTNBP2 EXOC4 KDM4C CASP12 SAV1 CASK UBA1 IMPG2 SLC39A10 SNCA SLC39A1 NFYB KCNQ5 CELF4 LIMCH1 REG3G HECW2 ALX1 NEDD9 SLC9A2 HTR3A RAB38 CAND1 ASF1A RPL10L GALC CEP350 PCDH19 QKI SYAP1 EPHA3 MCM8 BCL11A KLHL13 ZC3H12C CDH17 DISP1 ALPK1 GALNT5 TMC1 AREG ARL5B CNMD UMAD1 CSPP1 TPST1 STAU2 CRPPA ZNF232 SPRY2 DLG2 LDHB PCDH11Y PAGE2B MAT2B NR3C1 FABP7 CNBD1 PRRG1 PAWR DSC2 CAV2 RASEF SLCO4C1 CDH19 RASSF9 NR5A2 MEF2C TFEC TMX3 XRCC4 MITF ALCAM EMC2 RNF150 SLC35D1 DMRTA1 KCNH7 NEK11 CCDC6 TMCO5A NNAT AP1S2 KIAA1328 BMPR1B NELL1 TTC23L TRNT1 CPEB3 ADGRL2 CSNK1G3 ZFAND5 RPL18 SNX16 OR51Q1 TRPM6 KIF25 RFK FSTL1 HSF2 C9orf85 MSR1 SMAP1 TMCC3 EMP2 SH3GLB1 OXCT1 SPEF2 STIM2 SLC40A1 PHF14 STEAP1 BBX ATP6V1H MYCBP2 PPIAL4G IKZF2 PDE4D LEMD3 HSPA12A ERI1 PTBP2 COL5A2 CASD1 KCTD8 PLA2G4A ADGRG6 PHKA1 COL14A1 PLEKHA3 C18orf54 DDX60L PLSCR4 SMARCA5 PPP1R12A MID1 DLC1 RXFP2 HTR1F RAB5A PCED1B ADH7 INPP4B MTTP RALB TPK1 ARL15 CWF19L2 AK4 ADK ENPP2 USP13 DNAI3 DIAPH3 CTAGE8 IGF1R ACVR2A CFAP69 TIMM8A FAM171B MARCHF1 DCAF13 HUS1 HTR2C SLC23A2 ATP11B ATP13A4 SUN3 ITGA8 SYT1 RFPL4B COL21A1 NUDCD1 MCTP2 ALG13 PELO OLFM3 TRPM1 CDH20 CHL1 CCDC160 PDS5B CCNH PTEN CYLC1 SRFBP1 CFAP61 SCN7A KLF12 PTPRE CPB1 PUDP APP PFDN1 ERBB4 PDGFC GTF2F2 LPAR1 CEP128 EIF3E RORB SEMA3D DNAJC3 DUSP26 CDH7 FTO PLCB4 SPANXN3 RC3H1 BRWD3 FAM133A RPL9 PKN2 VPS13B RTKN2 PARP8 AGL SPANXN2 PPIA LMBRD1 PPP1R3A IQCM KRCC1 ASPM DDX60 PIAS2 ADAMTS20 CDH6 TMEM26 PPIP5K2 ANTXR2 ZFPM2 STT3B CNOT2 NAA15 STXBP3 ECPAS BTAF1 KDM6A GPATCH2 FZD4 TENT5A ABCA13 NDUFV1 VCX2 CSRNP3 SEC23A MGMT IFITM3 LRRK2 MAF KCNJ1 TBC1D12 CSTPP1 FSTL5 LMO7 TSKU RLIG1 AQR RSPO3 SNTB1 RNGTT EVI5 MSN EXOC6B WWP2 SCFD2 VPS36 CDON DCHS2 MMS22L ENO1 CD109 GRM1 COL28A1 PPM1K ADD3 OFD1 TAF1B WDR70 SATB2 JAM3 MACIR ASXL3 ALDH1A1 TRHDE PDE3A RBM26 IFI44 ANKRD33B C6orf141 TMPRSS11D SETBP1 ERICH1 EXO1 ATF7IP ARMCX5-GPRASP2 GDAP1 DNAJC1 GRIK2 SLC7A11 KIF2A COL11A1 FAM135A CETN3 FAM227B OTUD4 NMD3 PNPLA8 RPAP2 KIFAP3 GABRA2 ASAP1 TRPM3 KRTAP26-1 MC4R BANK1 CHSY3 CEMIP2 TENM3 FRYL HDDC2 ACTL7B COL4A5 TMEM106B TFPI SEMA3C CAMK1D CNTN5 NALF1 MIER1 TBC1D32 CTSC PRDM5 NCK2 TMEFF2 SHCBP1L COX7A2 N4BP2L1 MEMO1 PLSCR1 LRRN1 GRIA2 PIKFYVE PKHD1 TSHR LCA5 ANKRD17 THEMIS OR10AG1 ZUP1 ARL6 PDE1A MRPS9 ELP4 DIAPH2 TMEM135 SUGT1 DACH2 LRRTM4 COMMD3-BMI1 WWOX TCF4 CLASP1 ARL6IP1 REEP3 IL13RA2 FOXP1 KLHL1 TMPRSS15 ADAMDEC1 LYPLAL1 SMC6 KLKB1 TOP2B MLF1 ZPBP KCNIP4 TASL P2RY1 PKIA OTOGL DOK5 THUMPD2 DARS1 CSMD1 PCGF5 KIF4B CSDE1 GABBR2 PREX2 CRTC3 ABI3BP STPG2 SUMF1 ITGBL1 UBA6 CHRM3 AFF1 MON2 TENM2 AGBL3 OR6A2 PRKAA1 SSTR1 CAVIN3 ARHGAP15 NANOGP8 MME FAM177A1 FANCF SLC24A3 EHBP1 ARAP2 GNAQ PRKACB SEC31A ECHDC1 MRPS28 GUCY2F RYK MREG PITX2 JMJD1C CHST9 STOM ZBTB10 FHL1 TMTC2 RPL17 NEGR1 SNX7 SORBS2 QPCT TRPS1 SEMA6D PPP1R1C ING3 AIMP1 EXOC6 RNPC3 SCYL2 KPNA5 THSD7A RAPGEF2 LRFN5 DIPK2A TMEM161B GRIK1 TMA16 SESN3 C1QTNF3 JAK2 RIF1 PGM2 CARD16 PON2 CA8 EXOSC9 HS3ST1 ATP5MC3 CYYR1 MMUT PCDH17 KIF16B MIS18BP1 UTP20 ZMYM6 ZNF254 PAPPA EPM2A ARHGEF7 GRIN3A C9orf72 TLE1 ABHD10 DPYD CYP7B1 CREB1 MYEF2 DPH6 L3MBTL3 AR SLCO3A1 RBMS3 ST7 USP53 ZNF407 LRRC1 CDK17 CYLC2 DNAH12 IL1RAP SPANXD TM4SF18 SGMS1 HMCN1 FRK CDC42EP3 PIK3R1 CAPS2 GRXCR1 LAMA1 CARD18 GCSAM DYNC2H1 ELAPOR2 NAALAD2 GTF2A1 C1orf87 APC FEM1C PAPSS1 HSPA4L ZFAND6 RUNX2 SLITRK1 DACH1 NPNT PPM1A GIPC2 RYBP PRMT3 CCDC179 RELCH C4orf33 CEP290 REL CENPW HERC3 XIRP2 SLC9A9 MTRR HEMK2 ZWINT CFAP47 UNC5C SEMA3E SOX6 RARRES1 CSRP2 PSD3 KLHL32 SERTM2 MARCHF6 ROBO1 CDYL2 NFIL3 MAP4K5 PTPN4 UPF2 TDRD15 TTI2 EYS DOK6 GBE1 SACK1B TPD52 PDZD8 STON2 SMAD2 DPP6 NRG3 SYDE2 PKP4 SOSTDC1 ATXN7 IPO8 BNIP3L CCDC178 FAM114A2 RB1CC1 EXOC1 SMC2 SLC16A7 OSBPL6 CAAP1 CYP4V2 KCNV1 GAB1 CRYBG1 DST UNC5D TCF12 UBXN8 CDH9 FGG UCHL5 NRK RGS21 AGFG1 NTNG1 GABRG1 OSBPL8 KLHL4 TECRL NEDD4L VRK2 PNPLA4 PCTP SENP7 CAMK2D AGPS ZCCHC4 TBL1XR1 MICU2 TACR1 DZIP3 CNOT4 PIGK RTTN IL1RAPL1 ASAH2B TRDMT1 KHDRBS3 ADCY1 CELF2 ODF2L RIMS2 SORCS3 STEAP1B ABCE1 RNF138 MAP4K4 SIM1 SSBP2 ADM YWHAQ CADM2 CRYZ PPP1R9A HIVEP2 HACE1 STRAP ZNHIT6 ACSL5 CYP2C8 EPB41L3 EXOC2 PDE8A GSTCD CHM TRIM23 RNF180 PAK3 OR10A4 SVIP RP1 GPC5 MLLT10 GK3 ZFAT CFL2 ERBIN LIPJ MAP4K3 ADAMTS15 KIAA1217 NEDD1 GOLIM4 GCA RARB ZC3H11D FBXL17 ASCC3 EIF2S3B SPMIP2 MED13L SBSPON BPNT1 RNF170 AFF2 C2CD5 MFF LRP1B TLR10 PHTF2 IRS2 TDP1 PPP1CB RYR2 VWA8 GGH TSPAN5 QTMAN GAN NEIL3 IMMP2L MZT1 GFRA1 PARP11 CNTNAP5 LRIT3 PLPPR1 ZBTB20 PEX2 POLR3G ANAPC10 UBE2E2 CNOT7 TRIP12 ZNF654 STS PRKD1 ARHGAP42 DMD BCHE RASSF6 ZNF92 UBE2D1 ZC2HC1A RADX COQ9 DNAH6 HOOK3 ZFHX3 UVRAG ANO5 FRMD6 SPATA31D1 ATG3 HIPK1 SPIN4 MET KIAA0825 FBXO40 SLC36A4 WIPF1 LURAP1L NBDY VAPB GRIN2B FAM47A STC1 GNPNAT1 MALRD1 TCEA1 RPL3 KCNC2 PTPRB TRPC6 ARHGAP10 CNTNAP2 OR2D2 LRCH2 NDUFB6 STAG2 L3MBTL4 TSC22D2 CEP295 ATAD2B BIRC6 NPR3 OTOL1 IQCH ME2 MBNL1 GPR39 INTU GNPDA2 SMIM30 CAMK4 GRID2 KCNH8 GMPS NDUFS4 MSMO1 MAP3K4 NR2C1 GNAI1 ST8SIA4 ARHGAP26 LRATD2 EPHA4 TDRD3 MAP7D2 PHF8 RPL23A PRDM9 CDK13 RALGAPA1 ATP9B RDX ZNF397 DSG1 TRIM34 DNAH5 ADGRL3 OXGR1 FANCL RBM45 TSPAN19 KITLG FREM1 LONRF1 PPFIA2 LCORL EBAG9 FMR1NB SNX13 SERTAD2 CDKAL1 SDK1 VSNL1 FBXO8 NTM NCOR1 PTPRQ ANGPT1 INTS12 CDIN1 SRSF12 ACADL JRKL CDC14A CDC42BPA CLNK TNN PCDH7 PLEKHA5 CWC27 TRAM1 SMCHD1 IFNA13 UBE2W FH VSIG4 SLC12A2 CHCHD3 PCDH10 MAP2 NAB1 PPFIBP2 AKAP7 TTC29 ATP8A1 TXLNG TTC13 PSMD14 ETV1 ZNF521 EDIL3 UFL1 CDC73 TGIF2LX RBFOX1 SUCLG2 IFNA5 KLHL7 DHRSX PRELID2 CDH18 HS3ST4 STOX2 CPOX CCDC171 SH3D19 MYO1B THSD7B NPAS3 FLI1 PTPRD TACC1 CENPC SEMA3A MPDZ MECOM CLN8 RGS13 CBLB SLC25A14 PLCL1 EFNA5 OGFRL1 CWC22 ARSK CCNY SENP6 CASP5 MPPED2 TFAP2B NETO1 NECTIN3 CPXCR1 AASDHPPT TMED7-TICAM2 RCAN2 IFIH1 SERPINB10 MDFIC ROBO2 LRBA ATP11C ZNF462 PCM1 APOOL EFR3A FHOD3 CDH12 PDK4 KDM5C SCLT1 RPS24 LSM8 FARSB STAG1 SCG2 GJA1 SLC35F5 UGGT1 NUP133 NAV3 SEL1L CFTR CTNND2 GPATCH1 MED14 SNRPB2 ATRNL1 CCND3 DPP10 GRB10 NAALADL2 PDK3
